Gene lists read by software from the paper's tables and supplementary files (Rummagene). Names were converted to human gene symbols, whatever the organism studied; row order is not kept.

Genes (6): KRAS LZTR1 PTPN11 RAF1 RIT1 SOS1
Column: genes-15-01463.nxml-Table_1-Affected_Gene

Paper: PMC11594011
